Gene lists read by software from the paper's tables and supplementary files (Rummagene). Names were converted to human gene symbols, whatever the organism studied; row order is not kept.

Genes (10): CLECL1 FCGBP GIMAP5 GIMAP7 GPR35 HEXB IL10 NCF1 RASGEF1B WIPF1
Column: fimmu-16-1620931.nxml-Table_2-Signature

Paper: PMC12378706
